Paper: PMC11586605
Source: Rummagene, which extracts columns of genes from supplementary tables. Genes are given as human symbols even where the study used another organism, and not in the table's order.

Column: JIMD-47-1292.nxml-TABLE_2-Human_gene_equivalent
Genes (9): GFM1, LRPPRC, NDUFA10, NDUFS7, NDUFV1, SDHA, SDHB, SLC25A46, SURF1

Column: JIMD-47-1292.nxml-TABLE_3-Human_gene_equivalent
Genes (11): FOXRED1, LRPPRC, NDUFA1, NDUFS3, NDUFS4, PARL, POLG, SDHC, SOD2, SURF1, TACO1
